Paper: PMC11165782
Source: Rummagene, which extracts columns of genes from supplementary tables. Genes are given as human symbols even where the study used another organism, and not in the table's order.

Column: 40246_2024_Article_627.nxml-Table_2-Unnamed_9
Genes (39): GCKR, SEC11A, MOCS1, OSBPL2, MUC1, HDAC7, RFTN2, DPF3, DNAJB4, C6orf15, HLA-B, ALMS1, ZSCAN23, SLC12A4, SYNE1, ATP1B3, ZNF391, TFAP2B, DEPDC5, SLC17A1, IBSP, OR2B6, IL2, MICB, HNF4G, LRRFIP2, GIPC2, CHRNA6, BTN3A2, SPATA31H1, FADS2, NUF2, CACNA2D2, PTPRJ, DYNLRB1, BABAM2, HSPA1A, KDM3A, CTNND1

Column: 40246_2024_Article_627.nxml-Table_2-Unnamed_10
Genes (5): OR2J2, MACROD2, SNX17, CASZ1, WDR82

Column: 40246_2024_627_MOESM6_ESM.xlsx-Table_S4-Unnamed_2
Genes (1571): BIN3, FAXC, CEP131, EZR, CASP9, DST, VN1R1, CKS2, EFTUD2, SPATA7, LBHD1, LRRC8B, GOLGA6L10, CENPS, RBL2, TSLIG3A, RRP15, CCDC32, ZNF598, H6PD, PPIL3, PATE2, TACC1, MRPS9, TPBG, IBSP, TRAM2, ERCC6L2, LYRM2, PHF24, PTPN12, ALDH3A2, WAC, KRI1, TXNDC11, CCT3, UBN1, MLPH, TTLL2, ZNF846, C16orf46, TEDDM1, CYP26C1, CDK10, CFAP263, CCDC180, CCNC, HDHD3, KIAA0319, FGGY, KRT40, KANSL2, IGSF8, C9orf43, PRKG1, NR2E3, FTCDNL1, RNF212, CENPW, ARTN, GSTM2, ARPC5, BCKDHA, ZNF99, CEBPZOS, PCBP3, GCLC, P3H1, SENP5, MIS12, GPR42, ALDH1B1, PPT1, ZNF248, NSMCE4A, SYNE2, C1QTNF4, ENDOV, TMEM129, ATG4C, PNKP, HERC6, SPAG7, HMGCLL1, PPARG, ODF2, CREBZF, TAF11, YWHAZ, HSD17B1, AIRIM, PIGX, FZD6, PIPOX, SBSPON, JAZF1, ENTR1, CAP2, GABRR2, ZNF605, RGL3, R3HCC1L, STMP1, RAB15, SARDH, PKIB, ACOX3, RAPGEF2, GATAD1, GLRA3, DNM3, EFR3A, NUPR2, NBEAL2, LGALS9B, GNL3, OXCT2, ANKS6, LYAR, TRPM3, CCSAP, SNAP47, CEACAM21, USP20, PDIA4, ACTMAP, SLC35G5, ZNF680, ECI2, SFXN4, TLCD1, NUDT2, FOLH1, DR1, STIL, ATP6V1E2, HAUS6, C16orf89, USP53, MON1B, TMEM14C, CENPP, AP2S1, RBMXL1, STRADA, CDK3, RFK, KIF1B, KRABD5, MRPL10, PTOV1, GAK, KCNC4, GCC2, CCP110, TP53INP1, TAS2R4, CDC5L, PHYHD1, ERN1, ZC3H7A, MYO15B, DRC4, PTBP2, RPN1, INO80E, SLC25A26, MRS2, GOLGA7, NOL6, PLPP6, L3HYPDH, CRYGD, PCBD1, PRRX1, MAPK13, AKAP10, CNIH4, PEX14, CD7, RBM48, CCL23, CFAP95, ZNF462, WBP1L, AP1G1, PTCHD4, THEM6, NCALD, ARL8A, TJAP1, CCDC88B, PPP6C, ALDH8A1, PDK2, LRRC37A, CALD1, NPRL3, SAT2, CCDC190, ERI1, IRF8, GPRC5C, CYP4V2, POGK, MR1, RAB14, LRP11, ALPK3, TRAF1, HFM1, ZNF33B, EPM2A, TMEM26, HYLS1, SERPINF1, KIAA1328, CEMIP, CHN2, DLST, SAYSD1, RAP1A, NPIPB2, TUFM, EEF1AKMT2, MED28, ANO5, AKAP13, GOT2, CFDP1, ACE, GSTP1, ZNF30, EPS15, MTR, CLEC18A, TMED5, MCOLN3, RFFL, TMC5, NAALAD2, PRPH2, TOR1AIP2, UGT1A7, C6orf118, TTC9C, RSPH4A, CYP4F12, SHPK, GSTM5, KYAT3, DNAJC16, ZNF480, GARIN1A, GJA4, TAS2R20, NAGLU, DYNLL2, DYNLT4, DIRAS3, IREB2, TNFRSF10B, AKAP7, NOL10, ARHGAP27, HOOK1, DENND4C, SIGLEC16, SRGAP2C, VCP, SH3GLB2, LPA, CCDC81, ACBD4, C1orf50, TMEM268, AIM2, MAPKAP1, EPHX1, ACOT1, CCDC163, VIPR1, CEP85L, GDPGP1, NEXN, UBA6, OR1R1, ZNF138, KIFC3, PPP2CB, RND2, ZNF624, AMY2B, EDEM3, CARD19, HACL2, GUF1, CCDC82, TAF1C, DUS3L, TOP3A, AKTIP, POLR2D, USP10, ZNF763, DDX43, ZNF23, TK2, CD207, AP1M2, NME1, MSH4, BORCS6, BEAN1, ATP5MC2, MRPS34, RGS2, PGM5, PSRC1, DCST2, FBXL4, MRGBP, TPGS2, ZNF549, NUSAP1, C9orf72, STX17, FGD2, RNF38, ZNF816, TCF21, SUV39H2, CES2, ECD, PRKAB2, ATP2C2, NOMO3, HOXB2, FOCAD, TMEM170A, FAN1, C2CD3, OBSCN, LRRIQ3, GRN, TEAD3, KATNIP, RBM6, CANT1, S100A13, SPRR2F, ESR1, FAM3B, FOXD4, OGFOD3, GCSH, RPRD2, HSD17B13, GGA2, SH2B2, UROC1, EDARADD, PPM1N, RAB34, NUCB1, ORC3, CYTH1, C8orf58, CLHC1, CNTNAP1, TRAPPC6A, FANCE, RGMA, TIMM23B, PLEKHA6, AP1M1, GBP1, TAF2, AURKC, SCML4, PBLD, RGS9, RGS18, RPF2, IFRD1, ADAT1, OPN4, DUS2, YIPF1, SYNC, USP17L2, GNG10, HADHB, ACSF3, NUDT7, ULK4, SUSD3, YBEY, ZNF117, ASPDH, NKTR, CCT8, MYBBP1A, PRPF4, NCOR1, MVP, DCAF4, TTC19, PHIP, CWF19L1, DOC2A, ADCY4, GRHPR, DPH1, HMGA1, SPIRE2, HAUS2, C19orf84, ST6GALNAC2, ADPRS, QSOX1, ALKBH5, CAP1, LEFTY1, GATB, RBBP5, USP45, FUBP1, PHTF1, CCDC88C, DUOX1, MED31, PLPP5, PTPRJ, ATP5IF1, DGKQ, CLCC1, A1BG, TBX19, ZNF558, HACE1, MEAF6, SGCA, SLC16A6, MYL4, TECTB, AK8, SEMA4D, RNF217, GAS2, WWP1, CABCOCO1, EFCAB13, IL11RA, GAA, LUZP1, APTX, PKD2, YLPM1, GABRA2, RESP18, PRKCA, SLC30A9, LAMA5, MAPK3, NRDC, BIRC5, CD37, TBC1D1, HSD3B7, URB1, PMPCA, PKHD1, LHCGR, MAMDC2, SPATA31F1, TUBG2, ZNF429, RAB6C, GSPT1, KCNH6, FAM229B, CNIH3, XXYLT1, EXOC4, ATP13A4, PRSS3, ACP6, KCNK1, SPTBN5, RNF146, SCG3, DOCK7, BRD3OS, ZNF577, IKBIP, RHBDL3, SLC29A3, TFAP2B, AOPEP, TEX2, MAP3K10, ZNF75A, IPPK, ELP5, HSD17B3, SGSH, USP6, TGFB1, TTC12, SH2D2A, TBC1D22B, IMPA1, IQGAP1, SLC28A2, ULBP1, CCNF, NUDCD1, TRMO, RRN3, ARHGEF39, CLDN1, BMERB1, NAIF1, GPR137B, SP140L, GLO1, H2BC1, VTA1, SLC1A1, SDHAF4, MYSM1, DBT, ABCC1, CRISPLD2, CSMD3, GABRR1, SLC27A5, METRNL, RSRC1, TTF2, LAMTOR5, CTC1, HTR1B, COX7A1, KCTD21, CCDC170, TAL2, CNPPD1, TMEM8B, HNRNPUL1, ERICH4, NECAB2, ZBTB24, GRK4, VNN1, GJA1, PCP4L1, CAPNS1, SESN1, CYP4A11, SPATA33, FUCA1, MPC2, RHPN2, SFTPD, SNTG1, CDIP1, CDH22, NPIPA5, NT5DC1, NUP42, CFHR3, ZNF493, TMEM51, DCAF7, BMPR1A, PALM2AKAP2, WDR3, CFAP43, LGALS8, SLC25A39, TERF1, JMJD8, TSHB, MYH13, COMMD7, CES1, SLIT2, PARK7, TMEM9, ABCC3, SLC22A3, TEX10, WDR45B, SNF8, PINLYP, DHX38, ZNF783, IRAK1BP1, SRP14, PRSS21, CCNE2, P2RY11, VWDE, CRISPLD1, RPS6, ADGRD2, PRKN, HSDL2, UBE2Z, RGS17, ADAMTS7, AP4M1, RPL36, FHIT, SLC25A16, NOA1, GPAT2, GNPDA2, BBOF1, SYCE1L, RNF123, PLA2G12A, MIX23, ARHGEF10, GALNT17, DNAH7, CRIP3, BROX, SLC5A7, ZNF529, GSTM1, RNF167, LONP2, ANKRD40, MPDZ, SDK2, HAGH, PXK, HLF, GBP5, RPSA, WDR11, HEY2, DALRD3, FAM53A, CDK5RAP3, SPAG8, ULK2, PABPC4, PROM1, ARNT, TIFA, TCP1, PEPD, ABCD3, UFSP2, UBAC1, STBD1, SPATA6, ERVFRD-1, HRCT1, NQO2, STYXL1, METTL14, CCDC171, MDN1, MT1B, NMRK1, CHCHD5, CCDC154, RMI2, SIRT3, FCGR2C, ARPC5L, TDRD10, QRSL1, SAR1A, GSAP, DMXL2, CDK19, CACFD1, ZNF211, MROH8, HGFAC, GTF2A1L, ASAH2B, MAP2K4, LAYN, PPP3CC, F11, MYO5A, MSRA, MET, HDDC2, ASAP1, RUSF1, SRPK1, LRRC38, ZNF597, TDRD5, LRRC46, FOXE3, ERICH3, GOSR1, RAB5C, IFT57, RHOU, P3H4, LEKR1, CCDC60, C1QL4, FYCO1, CAPS, ZNF266, SLC7A2, VAT1L, ATP6V0A1, AGA, SLC25A51, DARS2, DRG2, ZSWIM5, SHMT1, NR1I2, TACC3, TP53INP2, CHD9, CRHR2, OSTM1, CNOT6L, SHC3, METTL18, RNF40, DHX34, POGLUT1, SPP1, DNAJC24, ZNF668, RNF213, EIF4A3, ZNF304, PIK3R3, POMGNT2, QTGAL, CETP, MAN1A1, ENO1, REV3L, MED24, ZKSCAN2, ZNF600, LLGL2, ACOT2, PGM2, WLS, LEPROTL1, PDP2, WDR31, ATAD5, BAG2, GGCT, HAP1, ECHDC1, ATXN7L2, RGS12, INAFM1, DOK4, ACTA1, MPP2, BRK1, HTRA1, DCTN5, MBTPS1, C2orf80, MARVELD3, FFAR1, INIP, MYOC, CYP2B6, ZNF33A, MRM1, SMARCA4, APRT, KAT8, ZNF317, PLEKHM1, DLX4, SAMD12, STK33, SLC2A12, C19orf44, KCTD20, FAM194C, MAST2, ZNF507, NPIPA2, MOV10, CHRNB3, LRIT2, POLR3E, TULP2, FAM114A1, ATRAID, IRAG1, SUMF1, STEAP2, PNMA8A, MUSTN1, SYCP2L, CLDN7, CNGA1, S100A10, RFT1, FOXO6, ANKRD42, RILPL2, BEND6, RPL13, ZSWIM7, F3, CARD14, TPD52L1, SURF6, GSTA1, NDUFAF1, MX1, EN2, SLC47A2, ACBD3, JAK1, TTC21A, PEX7, EPN1, ZNF484, CCT6B, MTHFS, RAVER2, BLOC1S2, MRPL30, LMOD1, ZC3H12D, FER1L6, SLC7A9, MEIOC, FAM221B, PPP2R1A, KIF24, FIBP, DBNDD1, STK40, COX17, TRAP1, ZNF773, MUC1, FBXO9, CERCAM, ITGAX, HRNR, GSTM3, C17orf58, LBR, E2F3, RSL1D1, HACL1, NDRG4, NAGPA, APOBR, ACO1, IST1, CTSO, ILRUN, IRF2BP1, MMS22L, GABPB1, PEBP4, TRPM1, FGF2, SUPT4H1, AMZ2, ARPC2, ARHGAP23, NUP54, LSR, BACE2, FANCG, HEATR3, ZFP90, DOCK5, NUP62, NARF, XYLT1, GBP3, WFIKKN1, ROGDI, PELP1, TPR, NUDT22, COL6A1, PSD4, ADORA2B, PI15, FBXO39, C17orf107, ARHGAP18, CYP4Z1, WNT2B, CD2AP, NGF, SPG21, CD72, YME1L1, GNA12, GINM1, CDH13, BSPRY, MPND, TOGARAM2, OSBPL7, BRPF3, POLR2C, ABCB10, TMEM186, TYSND1, RAB44, FAM149A, MCM9, INPP5B, SEC24D, TRIP4, SAMD5, MMUT, BBS2, EIF2AK4, CD38, ABCC6, POMT1, POGZ, TCFL5, CLCNKB, COX6B1, ZNF32, CHMP2B, SLC17A6, NARS2, PIP4K2B, RHD, BORCS8, SOCS1, TAF13, CCDC9, DMRT3, RAB40C, KNOP1, TMEM223, SRSF12, ZNF79, SHISAL2A, FAM228A, OMA1, TRIM72, PPP1R1B, CPNE2, IGFBPL1, ZNF587, ARL17A, AKAP9, SNN, NT5M, SYT2, WDR5B, TIPIN, CDH11, GTF2H5, ZNF284, ZNF547, PPARD, MIEF2, GINS3, ZNF490, NPR2, ZNF135, MRPS15, PCYT1A, GET1, TAOK1, CTSW, TIMP2, IL32, FLVCR1, PTPA, ATP2B4, FBF1, ARHGAP29, NPIPB7, COPRS, KLHDC7A, SMO, RPS2, RYR2, RNF24, TVP23C, ESRP2, KIAA0753, TRAK2, TMEM70, ALKBH8, ACOT13, NPLOC4, FGL1, PRPF8, EIF2B2, SIGLEC14, NT5E, ZNF517, CIB2, CRLF1, TXNL4B, CDC42BPA, CCDC40, POLR2B, SENP7, LSM14A, TVP23B, CFAP97, COL24A1, NUTM2E, CHRNE, CBLN3, MEAK7, TBC1D32, PARP2, MYOM2, TTI2, LSM10, GJC1, NCF1, KRT39, NEDD9, DCHS2, ZKSCAN7, LACTB2, MEIOB, MTMR7, UTP4, UTP25, GLMP, TAMM41, MCM8, PLA2G15, ADCY9, ENPP1, SMIM8, ANKK1, EFNB3, TYW1B, CNST, XKR9, ZNF100, SNX11, FAM20A, RNF175, LYPD5, YPEL3, HEATR6, TMEM231, PDHB, DENND1B, NAT2, POLE3, NIPSNAP3A, BRMS1L, EBF2, EIF3M, SPAG9, IL33, FOXK2, FBXO34, GSN, PPP5C, NME7, ACSM1, CCDC107, SH3D19, TOR1A, CIMIP2B, ARL17B, TMEM200B, AGL, ADAMTS13, RNF157, LPAR2, FBP1, WHRN, DOP1A, GFRA1, EXO5, DSE, FBXO28, TRMT44, ABRACL, TUBGCP4, HMCN2, TTC32, DUSP3, PRSS35, DHODH, XRCC3, FTSJ3, GIPC2, LEPROT, CXCL2, DNAJB13, VAT1, TDO2, TRMT11, APIP, NUP133, VAV2, SLC49A3, LRRC75A, RHOT2, NAAA, PEX2, TRIM32, TSPAN2, FBP2, ASCC3, SEMA4A, PIK3R4, DDX42, SRD5A3, URM1, SEMA3A, FOXQ1, DENND3, SH2D3A, IGF2R, DPY19L3, EPHX2, MTAP, CCDC8, PKD1L2, MCM4, SRP9, ZNF814, TP53TG3D, PTPN13, RPS11, TNFRSF10A, OSCP1, VAMP3, MFN2, LRRC61, NLRC3, RPS19, CTSS, COTL1, ZNF90, HLCS, CEP19, NLRC5, CGGBP1, CLEC12B, TMEM230, SUMF2, INTS4, CIZ1, SLC13A4, MRPS7, SSR1, OTUD3, CNTLN, GOLM1, C1QTNF1, SPMIP5, SDK1, CEACAM8, ART3, IQCE, TBX6, COLEC11, ZNF709, MAP3K3, NFRKB, TDRKH, SLC5A2, TOM1L2, HIF3A, COQ8B, ZNF786, TBCD, COX16, EMC2, HAGHL, SLC18B1, TSPYL4, SURF1, RAB27A, TLCD3B, USP22, PLIN3, WARS2, WDR17, ADAD2, ORMDL3, ADH5, SNX29, TIMM17A, NFASC, PEF1, POPDC2, NFYC, SLC17A4, MRLN, C17orf67, CD46, PEX6, INTS8, SPNS1, EIF4E, SNX16, PPP4R1, KCNG4, SLC37A3, PRELID3A, ZNF418, VANGL2, ZNF83, SLC6A16, ACTR10, CENPN, ZNF660, SUGP1, TTC39B, NMRAL1, STX1B, SERPINB6, G6PC3, ZNF471, B3GAT3, LRRC73, ANXA13, PTK2B, MRPL42, CFAP57, FZD1, SH3BGRL2, NEK10, SRP68, PLPP7, SERPINB9, ZNF318, ERCC4, PLTP, HELZ, FLYWCH2, ANKRD36, SAP25, NOSTRIN, ELP1, ZNF470, XRCC1, RIMS3, FAM234A, ZNF467, TRIM58, ADGRF1, DRD5, KLK5, SPAAR, FRYL, GDAP2, FHAD1, HMOX2, ARL6IP1, FANK1, EEF2K, ZNF224, KCNA7, COPG2, PRIM2, TSLIG3C, DAGLB, ZBTB40, PIEZO1, NPM3, ZNF213, CHMP3, FN3KRP, SPHK1, WTAP, BATF3, SMIM7, VNN2, TEKT3, FAM228B, MCM3AP, RABIF, AKR7A2, ZNF585B, CENPC, ADHFE1, IL33R, CCZ1B, COPS3, NPC1, METTL15, SPDYE18, DISP2, HMBS, TLR6, EPN2, SUSD1, SLC22A15, PI4K2B, MICOS13, PAAF1, LRFN2, PRDX1, ADI1, ZNF253, ZNF750, MTFR1, FUCA2, ATG7, VIRMA, OR3A1, SPATA6L, LMAN2L, MRPL28, CMTM3, GNE, CEBPZ, ZNF189, UTRN, RRH, EPN3, TRIM29, SH2D4A, IZUMO1, TMED6, TOR3A, FABP3, CLDN20, ASGR1, GSTCD, NID1, PRDM15, GABARAPL2, PLAC8, SLC44A2, NUTM2G, TEKT5, CDC14B, GRIK5, CCDC102A, ANAPC13, HSBP1, GNAQ, ZFP28, TBC1D7, PLEKHA4, GNPAT, FAAH, GTF3C6, SHISA5, ZNF333, POMT2, ZNF573, PIGO, SHLD2, WDR1, C19orf33, SLC25A34, DCAF6, PFKFB2, KYAT1, SPTBN1, PSMB1, VPS9D1, CCDC90B, SCOC, LURAP1, TERF2IP, WWP2, IFT38, TTC13, OGFOD1, DIP2A, UFSP1, TAS2R5, TADA2A, SLC38A7, ZNHIT6, SIKE1, ADSS2, PRSS36, CAMK2N1, CPEB1, GDA, MRC2, FAM117A, THAP5, GOLPH3L, CHMP7, ALAD, MVB12B, GPR63, ZC3H6, SMLR1, KRTAP5-11, FAM78B, CLEC3A, TRIM47, TXN, RHBDL1, PLG, RARS2, WDR86, CENPU, CTXND1, GPNMB, AP3M2, DPM2, SGSM2, EARS2, NAA38, CLCNKA, NDE1, CCL4L2, PHOSPHO2, MYO18A, SRP72, CABLES2, KIFAP3, HDAC5, ENDOG, ATPAF2, CLEC19A, TMEM150C, TCF25, CPT1C, GSDME, NSUN7, AGAP6, PAX8, SOAT1, SPARCL1, ZNF432, CA8, TMEM216, SPATS1, DCDC2, SUFU, FIRRM, UCK1, HHLA2, ATG14, COG4, CA12, CCND3, SCRN2, PPFIA4, VIP, BLTP3A, MTRF1L, LIPF, ECHDC3, BPGM, FOXD4L1, GUCA1B, RNF8, EOGT, DRD4, COL19A1, STIMATE, LDB3, COPZ2, VAMP4, RRP36, NT5C3B, GOLGA8O, CD109, CAVIN4, FAM184A, B3GALNT2, PDZD8, MECR, P4HTM, LIMD1, RECQL5, CYBC1, IARS1, NOL8, SLC13A5, GOLGA1, CREG1, TMEM222, GNA14, MPL, TNNI3K, COX11, EXOSC10, HSD17B12, ZNF419, BRD3, NEK6, KHDC1L, RPAP2, NF1, C8orf33, DEGS1, BICDL2, TIPRL, RPL7L1, USP36, OXTR, CRYZ, ZNF276, NFAT5, SERAC1, RFPL4B, SIRPB1, GPATCH1, CKAP5, PLS1, ZG16B, KLHL18, RMC1, LILRA2, HTRA3, ZNF823, PIGP, PGAP3, SIM1, NUCKS1, ITGB6, MTFMT, NAA50, KNSTRN, ZNF565, MESD, TTC4, SLC25A27, ZNF260, PTBP3, SLC5A11, MRPL38, SNRPD1, DYNLT1, PRKD3, ASB4, FBXO16, URB2, HDLBP, ZFHX3, RNF19B, S100A16, C4orf33, LILRB1, SLC44A3, TMEM98, CSGALNACT1, SLC7A6, COX10, SMYD4, ATF7IP2, TMEM127, TAX1BP3
